Paper: PMC3046220
Gene lists read by software from the paper's tables and supplementary files (Rummagene). Names were converted to human gene symbols, whatever the organism studied; row order is not kept.

Column: v1.xml-Table_2-Nearby_gene
Genes (20): ANAPC4, ANKS1B, ATG4C, CFAP54, CYP20A1, FASTKD2, FSTL5, IL1RAP, KCNE4, KLHL36, LTA4H, LVRN, PBX1, PCDH15, PPM1H, RAD23B, SEPTIN9, SPDL1, SQOR, ZNF804B

Column: v1.xml-Table_3-Nearby_gene
Genes (16): ADGRD1, BAG6, BDNF, DGKG, FTO, GNPDA2, INSIG2, KCTD15, MC4R, MSRA, MTCH2, NEGR1, SEC16B, SH2B1, TFAP2B, TMEM18

Column: v1.xml-Table_4-Nearby_gene
Genes (32): ADAMTS17, ADAMTSL3, ADAP2, ADGRG6, BMP2, BMP6, CABLES1, CDK6, DLEU7, DNM3, DOT1L, EFEMP1, H1-3, HHIP, HMGA1, HMGA2, IGF1, JAZF1, LCORL, LIN28B, NPPC, PEX2, PLAG1, PPARD, PRKG2, QSOX2, SF3B4, TRIP11, TSEN15, UQCC1, ZBTB38, ZNF462

Column: v1.xml-Table_5-Unnamed_1
Genes (12): ADGRD1, BDNF, DGKG, FTO, GNPDA2, INSIG2, KCTD15, MC4R, MTCH2, NEGR1, SH2B1, TMEM18
